Paper: PMC4896241
Source: Rummagene, which extracts columns of genes from supplementary tables. Genes are given as human symbols even where the study used another organism, and not in the table's order.

Column: 12885_2016_2263_MOESM1_ESM.xlsx-Sheet1-Additional_File_1_Differentially_expressed_gene_products_with_PAK1_phosphorylation_sites_in_OSCC_cells
Genes (18): ABLIM1 ATP10B COL11A1 FAM53B GPX7 HP1BP3 HSPA4L IL1RN KLK13 PLA2G4A PRKAR2A RHOD SFRP4 SMARCC2 TCEA2 TOP3B VCAN WASHC4
